Paper: PMC9454979
Gene lists read by software from the paper's tables and supplementary files (Rummagene). Names were converted to human gene symbols, whatever the organism studied; row order is not kept.

Column: cancers-14-04232.nxml--Cancer
Caption: As shown in **Table 3**  The target genes of miR-944 and cell behaviorsBrCHNRNPCPTP4A1 and SIAH1CRCFZD7GATA6Proliferation↓, invasion↓, and migration↓MACC1CxCaHECW2IL10ECGBM/LGGGCPPM1ELUADLUSCNPCMDM2NSCLCEPHA7ETS1YES1OSCCCISHPASaOST-ALLTSCC
Genes (15): FZD7, IL10, GATA6, ETS1, NPC1, QPCT, HNRNPC, YES1, HECW2, GC, CISH, MACC1, MDM2, EPHA7, PPM1E
